Paper: PMC8522229
Source: Rummagene, which extracts columns of genes from supplementary tables. Genes are given as human symbols even where the study used another organism, and not in the table's order.

Column: 12917_2021_Article_3035.nxml--Subtypes
Caption: Blastocystis subtypes were found, including ST1, ST2, ST3, ST5, ST6, ST7, ST10, ST13, and ST1**4**  Distribution of Blastocystis sp. in the wildlife in this studyST1ST2ST3ST5ST6ST7ST10ST13ST14
Genes (7): CD82, DENND2B, MMP11, SDCBP, ST13, ST14, ST7
